Source: Rummagene, which extracts columns of genes from supplementary tables. Genes are given as human symbols even where the study used another organism, and not in the table's order.

Genes (1043): AASS, ABAT, ACAT1, ACO2, ACOX1, ACP2, ACSL4, ACTA1, ACTA2, ACTB, ACTG1, ACVR1, ACVRL1, ACY1, ADA2, ADAMTS2, ADAMTSL2, ADAR, ADAT3, ADCY6, ADGRG1, ADK, ADRA2B, ADSL, AFF2, AGA, AGK, AGL, AHCY, AHDC1, AHI1, AIFM1, AIMP1, AIPL1, AKT1, AKT2, AKT3, ALAD, ALDH18A1, ALDH3A2, ALDH4A1, ALDH5A1, ALDH7A1, ALDOA, ALDOB, ALG1, ALG11, ALG12, ALG13, ALG2, ALG3, ALG6, ALG9, ALMS1, ALOX12B, ALPL, ALS2, ALX1, ALX3, AMACR, AMER1, AMPD2, AMT, ANK1, ANK3, ANKH, ANKRD11, ANO10, ANOS1, AP1S1, AP1S2, AP4E1, APP, AQP2, AR, ARFGEF2, ARG1, ARHGAP31, ARHGEF6, ARHGEF9, ARID1A, ARID1B, ARL13B, ARL6, ARSA, ARSB, ARVCF, ARX, ASAH1, ASCL1, ASL, ASNS, ASPA, ASPM, ASPNAT, ASS1, ASXL1, ATP13A2, ATP1A2, ATP1A3, ATP2A2, ATP5F1E, ATP6AP2, ATP6V0A2, ATP7A, ATP8A2, ATPAF2, ATR, ATRX, ATXN1, ATXN10, ATXN2, AUH, AVPR2, B3GALNT2, B3GALT6, B3GLCT, B4GALT1, B4GALT7, B4GAT1, BCS1L, BDNF, BMP2, BMP4, BMPER, BOLA3, BRAF, BRAT1, BRWD3, BSND, BTD, BUB1, BUB1B, BUB3, CACNA1A, CACNG2, CANT1, CARD9, CASK, CASQ2, CASR, CAV1, CBS, CC2D2A, CCBE1, CCDC88C, CCM2, CCNQ, CD96, CDH15, CDKL5, CDKN1C, CEP164, CEP290, CEP41, CEP57, CEP83, CFL2, CHD2, CHD7, CHKB, CHMP1A, CHN1, CHRNA1, CHRNA2, CHRNA4, CHRNB1, CHRND, CHRNE, CHST14, CISD2, CLCN7, CLCNKA, CLCNKB, CLDN16, CLEC7A, CLIC2, CLN3, CLN5, CLN6, CLN8, CLPP, CNTN2, CNTNAP1, CNTNAP2, COLQ, COMT, COQ2, COQ6, COQ8A, COQ9, COX10, COX14, COX15, COX20, COX6B1, COX7B, CPS1, CPT1A, CPT2, CRADD, CRB1, CREBBP, CRH, CRLF1, CRPPA, CRX, CSPP1, CTC1, CTCF, CTDP1, CTNNB1, CTSA, CTSD, CTSF, CUL4B, D2HGDH, DAG1, DBH, DBT, DCAF17, DCHS1, DCX, DDC, DDHD2, DDR2, DDX11, DDX59, DEAF1, DEPDC5, DGUOK, DHCR24, DHCR7, DIP2B, DIS3L2, DKC1, DLG3, DLL3, DMD, DMPK, DNA2, DNAJC19, DNAJC5, DNAJC6, DNASE1L3, DNMT3B, DOCK6, DOCK8, DOLK, DPAGT1, DPM1, DPM2, DPYD, DPYS, DRD2, DUOX2, DUOXA2, DYNC1H1, DYNC2H1, DYNC2I1, DYNC2I2, DYRK1A, EARS2, ECM1, EDN3, EDNRB, EFNB1, EFTUD2, EGF, EGR2, EHMT1, EIF2AK3, EIF2B1, EIF2B2, EIF2B3, EIF2B4, EIF2B5, ELN, ELP1, EMG1, EMX2, ENG, EOGT, EPB41L1, EPG5, ERF, ERLIN2, ERMARD, ESCO2, ETFA, ETFB, ETFDH, ETHE1, EVC, EVC2, EXOSC3, EZH2, FA2H, FADD, FAH, FAM111A, FANCA, FANCC, FANCD2, FANCE, FARS2, FASTKD2, FAT4, FBLN5, FBP1, FBXL4, FGD1, FGF17, FGF23, FGF8, FGFR1, FGFR2, FGFR3, FH, FIG4, FKBP14, FKRP, FKTN, FLNA, FLNB, FLRT3, FLVCR1, FMR1, FOLR1, FOXE1, FOXG1, FOXP1, FOXP2, FOXRED1, FRAS1, FREM2, FTCD, FTO, FTSJ1, FUCA1, FXYD2, G6PC1, GAA, GAD1, GAMT, GAN, GATA1, GATA3, GATA4, GATA6, GATM, GBA1, GBE1, GCDH, GCH1, GCK, GCM2, GCSH, GDF2, GDF6, GDI1, GDNF, GFAP, GFM1, GH1, GHR, GJA1, GJC2, GK, GLA, GLB1, GLDC, GLI2, GLI3, GLRA1, GLRB, GLUD1, GLUL, GLYCTK, GM2A, GMPPA, GMPPB, GNAI3, GNAQ, GNAS, GNE, GNPAT, GNPTAB, GNS, GORAB, GP1BB, GPC3, GPHN, GPI, GPSM2, GRIA3, GRIK2, GRIN1, GRIN2A, GRIN2B, GRIP1, GRM1, GSS, GTF2H5, GUCY2D, GUSB, GYS2, HACD1, HADH, HADHA, HADHB, HAX1, HCCS, HCFC1, HDAC4, HDAC6, HDAC8, HEPACAM, HERC2, HES7, HESX1, HEXA, HEXB, HGSNAT, HIBCH, HIRA, HLCS, HMBS, HMGA2, HMGB3, HMGCL, HMGCS2, HOXD13, HPD, HPRT1, HRAS, HS6ST1, HSD17B10, HSD17B4, HSPD1, HSPG2, HUWE1, HYCC1, ICAM1, IKBKG, INPP5E, INPPL1, INS, INSR, IQCB1, IQSEC2, ITGA7, IVD, IYD, JAK2, JAM3, KANK1, KANSL1, KAT6B, KCNA1, KCNC3, KCNJ1, KCNJ10, KCNJ11, KCNJ13, KCNK9, KCNQ2, KCNQ3, KCNT1, KCTD7, KDM5C, KDM6A, KIF11, KIF1A, KIF22, KIF2A, KIF5C, KIF7, KIFBP, KIRREL3, KISS1R, KIT, KLLN, KMT2A, KMT2D, KNL1, KPTN, KRAS, L1CAM, L2HGDH, LBR, LCA5, LEMD3, LFNG, LHX3, LHX4, LIAS, LIFR, LMBRD1, LMNA, LRAT, LRP2, LRP4, LRP5, LRPPRC, LTC4S, LYST, LZTFL1, MAGEL2, MAN1B1, MAN2B1, MANBA, MAOA, MAP2K1, MAP2K2, MAT1A, MBD5, MBTPS2, MC2R, MCCC1, MCCC2, MCOLN1, MCPH1, MECP2, MED12, MED17, MED23, MEF2C, MEFV, MEGF10, MEIS2, MEN1, MESP2, MGAT2, MGME1, MGP, MIPOL1, MKKS, MKS1, MLC1, MLYCD, MMAA, MMAB, MMACHC, MMADHC, MMUT, MOCS1, MOCS2, MOGS, MPC1, MPDU1, MPDZ, MPI, MPL, MPLKIP, MPV17, MPZ, MRPS22, MSH2, MSH6, MSX2, MTFMT, MTHFR, MTM1, MTO1, MTR, MTRR, MTTP, MUSK, MVK, MYCN, MYH3, MYH8, MYL2, MYO5A, NAA10, NAGA, NAGLU, NAGS, NALCN, NBAS, NBN, NDE1, NDN, NDP, NDUFA1, NDUFA10, NDUFA11, NDUFA12, NDUFA2, NDUFA9, NDUFAF1, NDUFAF2, NDUFAF3, NDUFAF4, NDUFAF5, NDUFAF6, NDUFB3, NDUFB9, NDUFS1, NDUFS2, NDUFS3, NDUFS4, NDUFS6, NDUFS7, NDUFS8, NDUFV1, NDUFV2, NECTIN1, NEU1, NEXMIF, NF1, NFIX, NHP2, NHS, NIN, NIPA1, NIPBL, NKX2-1, NKX2-5, NLGN4X, NLRP3, NMNAT1, NNT, NOP10, NOTCH2, NOTCH3, NPC1, NPC2, NPHP1, NR2F1, NRAS, NSD1, OCLN, OCRL, OFD1, OGDH, OPHN1, ORAI1, ORC1, OTC, OTX2, PAFAH1B1, PAH, PAK3, PANK2, PAX2, PAX3, PAX6, PAX8, PC, PCBD1, PCCA, PCCB, PCK1, PCK2, PCNT, PDCD10, PDE4D, PDE6D, PDGFB, PDGFRB, PDHA1, PDHX, PDP1, PDSS1, PET100, PGAP1, PGAP2, PGK1, PGM1, PGM3, PHF6, PHGDH, PHKA2, PHKB, PHKG2, PHOX2B, PHYH, PIEZO2, PIGA, PIGL, PIGM, PIGN, PIGO, PIGT, PIGV, PIK3CA, PIK3R2, PITX1, PLA2G6, PLCB4, PLG, PLOD1, PLP1, PMM2, PMP22, PMS2, PNKP, PNP, PNPLA6, PNPO, POC1A, POLA1, POLG, POLG2, POMGNT1, POMGNT2, POMK, POMT1, POMT2, PORCN, POU1F1, PPARG, PPP1R3A, PPT1, PQBP1, PRF1, PRKAR1A, PROC, PRODH, PROK2, PROKR2, PROP1, PRPS1, PRRT2, PRSS12, PRX, PSAP, PSAT1, PSEN1, PSMB8, PTCH1, PTCH2, PTDSS1, PTEN, PTH, PTHLH, PTPN11, PTS, PUS1, PYCR1, PYGL, QDPR, RAB18, RAB23, RAB27A, RAB39B, RAB3GAP1, RAB3GAP2, RAB40AL, RAD21, RAD50, RAF1, RAG1, RAG2, RAI1, RANBP2, RAPSN, RARB, RARS2, RBBP8, RBM28, RBM8A, RBPJ, RD3, RDH12, RECQL4, RET, RFT1, RIN2, RIT1, RNASEH2A, RNASEH2B, RNASEH2C, RNASET2, RNF135, RNF213, RNF216, ROBO3, ROGDI, ROR2, RPE65, RPGRIP1, RPGRIP1L, RPIA, RPS19, RPS6KA3, RRM2B, RTTN, RUBCN, RUNX2, RYR1, RYR2, SACS, SALL1, SAMHD1, SAR1B, SATB2, SC5D, SCN1A, SCN2A, SCN8A, SCO2, SDHA, SDHAF1, SDHB, SDHC, SDHD, SEC23A, SELENON, SEMA3A, SEMA3E, SEPSECS, SERAC1, SERPINI1, SETBP1, SFXN4, SGCE, SGSH, SHANK3, SHH, SHOC2, SIL1, SIM1, SIX3, SIX6, SKI, SLC12A1, SLC12A3, SLC12A6, SLC17A5, SLC19A2, SLC19A3, SLC1A3, SLC20A2, SLC22A5, SLC25A1, SLC25A12, SLC25A15, SLC25A19, SLC25A20, SLC25A3, SLC26A2, SLC26A4, SLC2A1, SLC2A10, SLC33A1, SLC34A3, SLC35A2, SLC35A3, SLC35C1, SLC35D1, SLC36A2, SLC37A4, SLC46A1, SLC4A4, SLC52A2, SLC52A3, SLC5A5, SLC6A19, SLC6A20, SLC6A5, SLC6A8, SLC7A7, SLC9A6, SLITRK6, SMAD4, SMARCA2, SMARCA4, SMARCB1, SMARCE1, SMC1A, SMC3, SMOC1, SMPD1, SMS, SNAI2, SNAP29, SNIP1, SNRPN, SNX10, SOS1, SOST, SOX10, SOX11, SOX2, SOX9, SPAST, SPATA7, SPG11, SPINK5, SPR, SPRED1, SPRY4, SPTAN1, SRD5A3, ST3GAL3, ST3GAL5, STAC3, STAMBP, STAT1, STIL, STIM1, STRA6, STRADA, STS, STT3A, STT3B, STUB1, STX11, SUCLA2, SUCLG1, SUFU, SUMF1, SUOX, SURF1, SYN1, SYNGAP1, SYP, TACO1, TACR3, TAF2, TAT, TBC1D20, TBC1D24, TBC1D7, TBCE, TBP, TBX1, TBX6, TCF12, TCF4, TCIRG1, TCN2, TCOF1, TCTN1, TCTN2, TCTN3, TECPR2, TECR, TFAP2A, TG, TGFBR1, TGFBR2, THOC6, THPO, THRA, THRB, TK2, TMCO1, TMLHE, TNFRSF11B, TNFSF11, TNXB, TOR1A, TPI1, TPK1, TPM2, TPM3, TPO, TPP1, TRAF3IP2, TRAPPC9, TREM2, TREX1, TRH, TRHR, TRIM32, TRIM37, TRIP11, TRPM6, TRPS1, TRPV3, TRPV4, TSC1, TSC2, TSEN2, TSEN54, TSFM, TSHB, TSHR, TTC8, TTI2, TTR, TUBA1A, TUBA8, TUBB2B, TUBB3, TUBB4A, TUBG1, TUBGCP6, TULP1, TUSC3, TWIST1, TYROBP, UBA1, UBB, UBE2A, UBE3A, UBR1, UFD1, UGT1A1, UPB1, UPF3B, UQCRB, UQCRC2, UQCRQ, VDR, VIPAS39, VLDLR, VPS13A, VPS13B, VPS33B, VPS53, VRK1, WASHC5, WDPCP, WDR11, WDR35, WDR45, WDR62, WDR81, WFS1, WNK1, WNT5A, WWOX, XPA, XPNPEP3, YAP1, YARS2, ZBTB16, ZBTB18, ZBTB24, ZC4H2, ZDHHC9, ZEB2, ZFYVE26, ZIC2, ZNF423, ZNF469, ZNF711, ZNF81
Column: supp_mcs.a003970_Supplemental_Table.xlsx-Genes-AAAS
Caption: Supplemental Material

Genes (25): ALDOB, ATM, ATRX, CHD2, CTDP1, EIF2AK3, EMG1, FGFR3, FOXE1, FRAS1, GAA, GBE1, KPTN, LAMC1, LARGE1, LIFR, LRP5, MOCS1, SAMHD1, SLC34A3, SLC35C1, TCOF1, TSC2, VPS13A, ZNF469
Column: supp_mcs.a003970_Supplemental_Table.xlsx-Variants_in_candidate_genes-Gene
Caption: Supplemental Material

Genes (119): ABHD12, ADD1, ADD3, AEBP1, AGT, ALDOB, ARHGEF18, ASPH, ASXL3, ATL3, ATM, ATP2B2, ATP8B1, B2M, BANF1, BMPR1B, BMPR2, CABP2, CD3G, CDK10, CENPF, CEP78, CFD, CHD2, CHST8, CSF2RB, CTDP1, CUBN, CUL7, DRD5, EHBP1, EIF2AK3, EMG1, EWSR1, F10, FBXO7, FGFR3, FLG, FOXE1, FRAS1, GAA, GBE1, HAAO, HMCN1, HPS1, HRG, ICAM4, ITPKC, KEL, KPTN, LAMA1, LAMC1, LARGE1, LARS1, LEF1, LIFR, LPL, LRP5, MAML2, MAPKAPK3, MEGF8, MICU1, MITF, MOCS1, NARS2, NCF2, NCOR2, NPHP4, ODAD2, OPN1SW, OTOF, PKD1, PKD2, PKHD1, PLCZ1, POLE, POLH, PRKCSH, PTPRZ1, RBP3, RIPOR2, RNMT, RPS24, S1PR2, SAMD9L, SAMHD1, SEC63, SH3GL1, SH3TC2, SIPA1L3, SLC25A38, SLC34A2, SLC34A3, SLC35C1, SLC3A1, SMG9, SNRNP200, SON, STAR, SYNE2, TCL1B, TCOF1, TPRN, TRAF3, TSC2, TTN, TXNRD2, TYK2, UNC80, UNG, VPS13A, WDR45B, WRN, XDH, ZBTB20, ZFHX3, ZFHX4, ZNF335, ZNF469
Column: supp_mcs.a003970_Supplemental_Table.xlsx-Variants_in_OMIM-Gene
Caption: Supplemental Material

Paper: PMC7304362
